Gene lists read by software from the paper's tables and supplementary files (Rummagene). Names were converted to human gene symbols, whatever the organism studied; row order is not kept.

Genes (429): ABCA7, ABCA8, ACAD10, ADAMTS5, ADAMTS9, ADAMTSL4, ADCY8, ADCYAP1R1, ADGRB3, ADGRL3, ADGRV1, AIRE, AKAP13, ALDH16A1, ALDH1L1, AMOTL1, ANK1, ANKRD11, ANKRD13A, ANKRD13C, ANKRD28, APC2, ARHGAP4, ARID1A, ARID4B, ASIC4, ATP2B1, ATP8B3, AURKA, B3GLCT, BAX, BAZ1A, BCAR1, BEX1, BOLA3, BPIFB6, BRWD3, BSN, BUB1B, C1QTNF4, CABLES1, CACHD1, CAPN14, CBLL2, CBX3, CBY2, CD28, CD58, CDH11, CDH20, CDHR1, CELF6, CEMIP2, CEP131, CEP164, CES5A, CFAP100, CFAP54, CFAP70, CFHR5, CIC, CLPTM1, CMPK2, CNTNAP1, CNTNAP5, COL4A4, COL4A6, COL5A3, CPNE6, CRB1, CREB5, CRP, CTNNA3, CUBN, CUX1, DCHS2, DCTN4, DDX53, DIP2A, DISP1, DLC1, DMD, DNASE1, DNM1L, DOCK10, DOCK4, DSP, ECM2, EDEM1, EDIL3, EDN2, EHBP1L1, EIF1, ELK3, EMX1, ENDOG, ENKD1, ENTPD8, EPHA3, EPPK1, ERCC6L2, ERG, ESPL1, EYA1, EZH2, F13A1, FAM120C, FAM186A, FAM204A, FAM20A, FANCA, FANCM, FAS, FBF1, FBN1, FBXO31, FBXO46, FBXW10, FCAMR, FEZF1, FIP1L1, FLNC, FLRT2, FLRT3, FN1, FOXC2, FOXD1, FOXD2, FOXL1, FUT2, FXR2, FYN, FZD8, GARNL3, GAS7, GASK1A, GATA3, GCC1, GET4, GGA3, GJA4, GMPPB, GOLGA6L9, GPR85, GPRIN1, GRID1, GRIK5, GRIN2D, GSPT2, GSX2, GTF3C6, H6PD, HAPLN4, HAS1, HCFC1, HDHD5, HEATR3, HEBP1, HERC2, HHIPL2, HIVEP1, HIVEP2, HJURP, HLTF, HMCN1, HMCN2, HNF4G, HRNR, HSD11B1L, HSPA6, HSPD1, HSPG2, HTATIP2, HUWE1, ICE1, IFNL4, INSR, ITGA2, ITGA2B, ITGA8, JAK3, KALRN, KATNAL2, KCNH4, KCNJ14, KCNT1, KCP, KHDRBS2, KIAA1549, KIAA1549L, KLHL11, KLHL22, KNTC1, KRT15, LGALS9C, LIN37, LMX1A, LONRF1, LRMDA, LRP1, LRP1B, LRP3, LRP4, LRRC4B, LRRC55, MADD, MAGEA10, MAGEB16, MAN1A2, MAP1A, MAP3K1, MAST1, MBL2, MCTP2, MEI4, MEIS1, MESP2, MICAL2, MICU3, MOB1B, MOCOS, MOCS1, MORF4L2, MRTFB, MTNR1A, MUC16, MUC19, MUC2, MUC3A, MXRA5, MYH4, MYLK, MYO5A, MYO7B, NBEAL2, NCCRP1, NFATC1, NHLH2, NHS, NLRP11, NLRP13, NOTCH1, NOTCH3, NOVA1, NPY5R, NRL, NSMF, NTRK3, NUP133, NXNL2, NXPH4, NYNRIN, OR2T11, OR4C11, OR5H15, OSBPL3, OSBPL7, PABPC3, PADI1, PADI3, PAM, PCDH15, PCDH9, PCDHA11, PCDHA12, PCDHA5, PCDHA6, PCDHA7, PCDHAC1, PCDHAC2, PCDHB11, PCDHB9, PCDHGA5, PCDHGB7, PCLO, PDE4B, PENK, PFKFB2, PIKFYVE, PITPNM2, PKHD1L1, PLAAT1, PLCG1, PLD4, PLEC, PLEKHG3, PLG, PLP2, PLPP4, PNCK, PNLDC1, POGZ, POLR2A, POTEC, POU6F2, PPP3CC, PPP3R1, PRAMEF19, PRDM15, PREX1, PRKCI, PRP4K, PRRX2, PRSS12, PSD, PSMA3, PSMF1, PTPN20, PTPRJ, PWWP2A, RALGAPA2, RASA2, RBM25, RBM7, RBMXL3, RDX, REEP1, REP15, RHOT2, RIMBP2, RIMS1, RLIM, RNF103, RP1, RTF1, RUNDC3A, RUSC1, SACK1B, SALL4, SANBR, SART3, SBF2, SCN10A, SDK2, SEC14L6, SEMA3A, SEMA6B, SEPTIN5, SERINC2, SERPINI2, SGSM1, SHQ1, SHROOM2, SIDT2, SIX2, SKP1, SLAIN1, SLC26A6, SLC27A4, SLC49A3, SLC4A8, SLC6A11, SLC6A19, SLC6A6, SLCO1C1, SMAD6, SMC1A, SMG7, SNAP91, SOBP, SPATA31C2, SPATC1L, SPHKAP, SPOPL, SPTBN1, SPTBN2, SRRM1, SSTR1, SSTR4, STARD13, STK39, STRBP, SULT1C3, SV2C, SYNE1, TACR1, TAF4, TANC1, TANC2, TBC1D4, TBL1XR1, TCF7, TCP11L2, TDG, TDRD5, TEDC2, TENM2, TET2, TGFBR3, THSD7A, TMC2, TMEM169, TMEM39A, TNS2, TONSL, TP53, TPM1, TPRG1L, TRIM51, TRIM8, TRPM2, TRPS1, TUBGCP2, UACA, UBE2W, ULK1, UTP6, VSTM2L, WDHD1, WDR31, WDR75, WDR97, XCL1, XPO6, YTHDF1, YWHAQ, ZBBX, ZBTB43, ZFAT, ZFHX4, ZMIZ2, ZNF112, ZNF292, ZNF560, ZNF658, ZNF746, ZNF761, ZNF839, ZNRF2
Column: 41586_2024_7103_MOESM3_ESM.xlsx-Sup_Table_3-Unnamed_4

Genes (113): APC, ARID1A, ARID1B, ARID2, ASXL1, ATP1A2, BCHE, BIRC6, CARD11, CBLB, CCR4, CD274, CD28, CD58, CDKN2B, CELSR2, CLCA1, CLCA2, CREBBP, CRIM1, CSMD1, CSNK2A1, CSNK2B, CTLA4, DDR2, DMD, DPPA2, EBF1, EED, EP300, EPHB6, ERBB3, ETV6, EZH1, EZH2, FAS, FAT1, FLG, FLT3, FN1, FYN, GATA3, GLI3, GPR39, H2BC12, HLA-A, HLA-B, HLA-E, HNRNPA2B1, HSPA6, IKZF1, IL17RC, INTS1, IRF2BP2, IRF4, JAK1, JAK3, JPH1, KDM3B, KIT, KMT2D, KRAS, LRP1B, LRRN3, LTA, MGA, MGAM, MROH1, MROH7, MRPL37, MYC, MYD88, MYO7B, NOTCH1, NPM1, NRAS, NUP133, OVGP1, PDGFRB, PEX13, PHF19, PIGR, PIK3CD, PLCG1, POT1, PRICKLE2, PRKCB, PTCH1, REL, RGMA, RHOA, ROBO2, RPL10, S1PR1, SCN7A, SEC22B, SPEN, STAT3, STAT6, SUZ12, TBL1XR1, TET2, TFAP2D, TNFRSF1B, TP53, TP63, TSC1, TTC34, VAV1, WEE2, YTHDF2, ZBTB11, ZNF142
Column: 41586_2024_7103_MOESM3_ESM.xlsx-Sup_Table_4-Unnamed_3

Genes (16): ARID1A, CCR4, CD28, CD58, FAS, FN1, FYN, GATA3, LRP1B, MYO7B, NOTCH1, NUP133, PLCG1, TBL1XR1, TNFRSF1B, TP53
Column: 41586_2024_7103_MOESM4_ESM.xlsx-Fig_1b-Unnamed_2

Genes (5): CCR4, EZH2, FN1, MYO7B, NUP133
Column: 41586_2024_7103_MOESM6_ESM.xlsx-Fig_3a-Unnamed_3; 41586_2024_7103_MOESM12_ESM.xlsx-Ex_Fig_5a-Unnamed_2

Genes (9): ARID1A, CD28, FAS, GATA3, LRP1B, PLCG1, TBL1XR1, TET2, TP53
Column: 41586_2024_7103_MOESM7_ESM.xlsx-Fig_4a-Unnamed_2

Genes (6): EED, EZH1, EZH2, JUN, MYC, SUZ12
Column: 41586_2024_7103_MOESM8_ESM.xlsx-Fig_5d-Fig_5d

Genes (48): APC, ARID1A, CARD11, CCR4, CD274, CD28, CD58, CLCA1, CSMD1, CSNK2A1, CSNK2B, DMD, EP300, EPHB6, FAS, FAT1, FN1, FYN, GATA3, HLA-A, HLA-B, HNRNPA2B1, IKZF1, IL17RC, IRF2BP2, IRF4, JAK3, KDM3B, KIT, LRP1B, MGA, NOTCH1, NPM1, NRAS, PLCG1, POT1, PRICKLE2, PRKCB, REL, RHOA, S1PR1, STAT3, TBL1XR1, TNFRSF1B, TP53, TTC34, VAV1, YTHDF2
Column: 41586_2024_7103_MOESM9_ESM.xlsx-Ex_Fig1g-n_10

Genes (8): ACVR1B, BCL2L11, CDKN1A, CDKN1C, FZD3, IFNG, NDRG2, TBX21
Column: 41586_2024_7103_MOESM10_ESM.xlsx-Ex_Fig_2m-Expression_level_log2; 41586_2024_7103_MOESM10_ESM.xlsx-Ex_Fig_2m-Relative_mRNA_level_log2_FC

Genes (244): ABHD17C, ABHD5, ACAP3, ACSL4, ACVR2B, ADAM8, ADCY1, AGFG1, ALCAM, ANKRD13A, AP1G1, AP1M1, AP2A1, APOLD1, AQR, ARHGEF35, ARHGEF5, ARID5B, ARL10, ARNT, ASPM, ATF5, ATP1B1, ATXN1, BAK1, BARD1, BCAT1, BIRC3, BIRC5, C2CD5, CADM1, CAMSAP1, CARHSP1, CASK, CASP2, CCDC117, CCDC50, CCNB2, CCR4, CD28, CD70, CDCA7, CDHR3, CDKN2A, CDT1, CEBPA, CEP250, CHFR, CHN2, CHORDC1, CHST7, CIITA, CLINT1, CLSPN, CMTR2, COG5, COLGALT1, CTSB, CYP24A1, DAAM1, DAPP1, DGCR2, DIS3L2, DOCK7, DUSP4, DVL1, E2F2, EIF3A, ENDOV, ENTPD4, ETV6, EXOC1, EZH2, EZR, FASN, FBXW7, FERRY3, FGFR1, FMR1, FOXB1, FOXRED1, G2E3, GAS6, GATC, GDE1, GDI1, GLB1L2, GLB1L3, GLYR1, GOLGA2, GPR132, GPR155, GPR82, GRIPAP1, H2BC15, HDAC4, HECA, HHAT, HIVEP1, HOOK3, HPSE, HS3ST3B1, HYCC1, ICE1, IKZF2, IL17RA, IL2RA, INPP5E, INPPL1, IQCB1, IRAK3, ISL2, ITFG1, ITM2C, IVNS1ABP, KHNYN, KIF1B, KIF5C, KLF7, KRT7, LENG8, LMO4, MALT1, MAP3K1, MCF2L2, MCM4, MEMO1, MIB1, MICAL3, MINK1, MRC2, MSC, MTRR, MTX3, MYEF2, MYOF, NABP1, NCAPG2, NETO2, NFATC1, NME7, NOL9, NPHP3, NR2C2, NR2F2, NSUN2, NUDT3, NUGGC, NUP62, NUSAP1, NXN, PAQR4, PAQR6, PARVB, PAXIP1, PDP1, PELI1, PIK3C3, PKN2, PLEKHA5, PLK1, POR, PPFIBP1, PPM1B, PRRC2B, PSPC1, PTGER3, RAB3GAP1, RAC3, RARS1, RASGRP3, RBAK, RBL1, RBM12B, RC3H1, REXO1, RFFL, RFWD3, RFX8, RGS2, RIF1, RPRD1B, RTKN2, RUNX2, SEC24D, SEMA3G, SFXN3, SH3RF2, SIN3A, SIN3B, SLC12A2, SLC12A7, SLC16A6, SLC1A4, SLC7A5, SLMAP, SMCO4, SMG9, SNED1, SORL1, SRGAP2B, SRGAP2C, STING1, TBL1XR1, TFAP2A, TFRC, TIAM1, TIAM2, TK1, TLR5, TMEM44, TNFRSF25, TOP2A, TOX2, TPX2, TRAF5, TRAPPC8, TRIM11, TRIO, TRPM6, TTL, TYMP, TYMS, UBAP2L, UBASH3B, UBE4A, UBP1, USP46, WDR41, WDR48, WDR81, WDR82, WNK1, YIPF4, ZC2HC1A, ZC3H12D, ZDBF2, ZDHHC17, ZNF274, ZNF365, ZNF462, ZNF664, ZNF821, ZXDC
Column: 41586_2024_7103_MOESM11_ESM.xlsx-Ex_Fig_3m-scRNA-seq_log2_fold_change

Genes (31): ARID1B, ARID2, ASXL1, ATP1A2, BIRC6, CARD11, CCR4, CD58, CELSR2, CLCA1, CREBBP, CSMD1, DDR2, DMD, EED, EZH1, EZH2, FLG, GPR39, HLA-A, HLA-B, IRF2BP2, KDM3B, KIT, LRP1B, MGA, MGAM, MRPL37, NOTCH1, PIGR, PRKCB
Column: 41586_2024_7103_MOESM12_ESM.xlsx-Ex_Fig_5a-Unnamed_7

Genes (18): CARD11, EP300, EZH2, FAT1, HLA-A, IL17RC, IRF4, KIT, KRAS, LRP1B, NPM1, NRAS, PRKCB, S1PR1, TBL1XR1, TP53, TTC34, YTHDF2
Column: 41586_2024_7103_MOESM12_ESM.xlsx-Ex_Fig_5a-Unnamed_12

Genes (10): APC, CCR4, CSNK2A1, EPHB6, EZH2, HLA-B, LTA, PLCG1, POT1, TP73
Column: 41586_2024_7103_MOESM12_ESM.xlsx-Ex_Fig_5a-Unnamed_17

Genes (12): CARD11, CSNK2B, EZH2, FN1, IKZF1, IRF4, KDM3B, POT1, PRKCB, REL, RHOA, S1PR1
Column: 41586_2024_7103_MOESM12_ESM.xlsx-Ex_Fig_5a-Unnamed_22

Genes (6): CD58, FYN, LRP1B, NOTCH1, TBL1XR1, TNFRSF1B
Column: 41586_2024_7103_MOESM13_ESM.xlsx-Ex_Fig_6b-Unnamed_2

Genes (7): DNMT1, DNMT3A, DNMT3B, EED, EZH1, EZH2, SUZ12
Column: 41586_2024_7103_MOESM13_ESM.xlsx-Ex_Fig_6k-Unnamed_1

Genes (5): EED, EIF3D, EZH1, EZH2, SUZ12
Column: 41586_2024_7103_MOESM16_ESM.xlsx-Ex_Fig_10k-Unnamed_1

Paper: PMC10917674
